Paper: PMC3836776 (part 11 of 16)
Source: Rummagene, which extracts columns of genes from supplementary tables. Genes are given as human symbols even where the study used another organism, and not in the table's order.

Column: pone.0079886.s007.xlsx-Upregulated_miRNAs-Unnamed_523
Caption: **Data S7**  List of predicted targets of differentially regulated miRNAs using miRecords and Targetscan software. (XLSX)  Click here for additional data file
Genes (6): CTDSPL, DNAJC27, KPNA3, POLR3G, THRB, UBFD1

Column: pone.0079886.s007.xlsx-Upregulated_miRNAs-Unnamed_524
Caption: **Data S7**  List of predicted targets of differentially regulated miRNAs using miRecords and Targetscan software. (XLSX)  Click here for additional data file
Genes (6): CCND2, EFNA5, FBXO21, TJP1, WAC, ZNF217

Column: pone.0079886.s007.xlsx-Upregulated_miRNAs-Unnamed_525
Caption: **Data S7**  List of predicted targets of differentially regulated miRNAs using miRecords and Targetscan software. (XLSX)  Click here for additional data file
Genes (6): ABCA1, CYP26B1, INO80, LDLRAP1, TLE1, TMEM245

Column: pone.0079886.s007.xlsx-Upregulated_miRNAs-Unnamed_526
Caption: **Data S7**  List of predicted targets of differentially regulated miRNAs using miRecords and Targetscan software. (XLSX)  Click here for additional data file
Genes (6): ARSJ, IL17RD, MINK1, PTGFRN, SMAD6, TLR7

Column: pone.0079886.s007.xlsx-Upregulated_miRNAs-Unnamed_527
Caption: **Data S7**  List of predicted targets of differentially regulated miRNAs using miRecords and Targetscan software. (XLSX)  Click here for additional data file
Genes (6): FAM117B, NAGK, SORL1, STX6, VMP1, ZBTB7A

Column: pone.0079886.s007.xlsx-Upregulated_miRNAs-Unnamed_528
Caption: **Data S7**  List of predicted targets of differentially regulated miRNAs using miRecords and Targetscan software. (XLSX)  Click here for additional data file
Genes (6): BNC2, DSTYK, SMAD5, TBX1, TNRC6B, TWF1

Column: pone.0079886.s007.xlsx-Upregulated_miRNAs-Unnamed_529
Caption: **Data S7**  List of predicted targets of differentially regulated miRNAs using miRecords and Targetscan software. (XLSX)  Click here for additional data file
Genes (6): AHCTF1, DERL2, KLHL28, PRDM16, RNF6, TOX4

Column: pone.0079886.s007.xlsx-Upregulated_miRNAs-Unnamed_530
Caption: **Data S7**  List of predicted targets of differentially regulated miRNAs using miRecords and Targetscan software. (XLSX)  Click here for additional data file
Genes (6): ANXA11, CC2D1A, CNOT6, CNR1, TBX3, TPPP

Column: pone.0079886.s007.xlsx-Upregulated_miRNAs-Unnamed_531
Caption: **Data S7**  List of predicted targets of differentially regulated miRNAs using miRecords and Targetscan software. (XLSX)  Click here for additional data file
Genes (6): PCDHA8, PID1, RASD1, ST8SIA2, TSPAN2, TWF1

Column: pone.0079886.s007.xlsx-Upregulated_miRNAs-Unnamed_532
Caption: **Data S7**  List of predicted targets of differentially regulated miRNAs using miRecords and Targetscan software. (XLSX)  Click here for additional data file
Genes (6): C2CD2, FAM13A, HDAC4, SAR1B, SERTAD2, VEGFA

Column: pone.0079886.s007.xlsx-Upregulated_miRNAs-Unnamed_533
Caption: **Data S7**  List of predicted targets of differentially regulated miRNAs using miRecords and Targetscan software. (XLSX)  Click here for additional data file
Genes (6): AGFG2, GPR6, LRIG1, MAPK9, NSD2, TNRC6A

Column: pone.0079886.s007.xlsx-Upregulated_miRNAs-Unnamed_534
Caption: **Data S7**  List of predicted targets of differentially regulated miRNAs using miRecords and Targetscan software. (XLSX)  Click here for additional data file
Genes (6): CORO2B, LDLRAP1, LRIG1, TBX3, XIAP, YAP1

Column: pone.0079886.s007.xlsx-Upregulated_miRNAs-Unnamed_535
Caption: **Data S7**  List of predicted targets of differentially regulated miRNAs using miRecords and Targetscan software. (XLSX)  Click here for additional data file
Genes (6): C2CD2, PSD, ST8SIA2, TMEM50B, USP5, ZBTB41

Column: pone.0079886.s007.xlsx-Upregulated_miRNAs-Unnamed_536
Caption: **Data S7**  List of predicted targets of differentially regulated miRNAs using miRecords and Targetscan software. (XLSX)  Click here for additional data file
Genes (6): ACVR2B, AGFG2, MINK1, MYT1L, NHLH1, ZC3H10

Column: pone.0079886.s007.xlsx-Upregulated_miRNAs-Unnamed_537
Caption: **Data S7**  List of predicted targets of differentially regulated miRNAs using miRecords and Targetscan software. (XLSX)  Click here for additional data file
Genes (6): ARHGAP26, BCL2L11, CORO2B, FAM222B, ZFYVE26, ZMYND11

Column: pone.0079886.s007.xlsx-Upregulated_miRNAs-Unnamed_538
Caption: **Data S7**  List of predicted targets of differentially regulated miRNAs using miRecords and Targetscan software. (XLSX)  Click here for additional data file
Genes (6): CELF1, DLC1, GPR6, REV3L, SRSF2, ZNF207

Column: pone.0079886.s007.xlsx-Upregulated_miRNAs-Unnamed_539
Caption: **Data S7**  List of predicted targets of differentially regulated miRNAs using miRecords and Targetscan software. (XLSX)  Click here for additional data file
Genes (6): DIP2A, GABPB2, PDGFRA, RAVER2, TBC1D9, ZNF3

Column: pone.0079886.s007.xlsx-Upregulated_miRNAs-Unnamed_540
Caption: **Data S7**  List of predicted targets of differentially regulated miRNAs using miRecords and Targetscan software. (XLSX)  Click here for additional data file
Genes (6): ANKRD28, EGR3, INTS6, PITPNA, UBR3, ZHX2

Column: pone.0079886.s007.xlsx-Upregulated_miRNAs-Unnamed_541
Caption: **Data S7**  List of predicted targets of differentially regulated miRNAs using miRecords and Targetscan software. (XLSX)  Click here for additional data file
Genes (5): ARHGEF18, CEP83, FOXJ3, KIF3B, PKN2

Column: pone.0079886.s007.xlsx-Upregulated_miRNAs-Unnamed_542
Caption: **Data S7**  List of predicted targets of differentially regulated miRNAs using miRecords and Targetscan software. (XLSX)  Click here for additional data file
Genes (5): BAHD1, EDEM3, MAP3K12, RABGAP1, ZFYVE26

Column: pone.0079886.s007.xlsx-Upregulated_miRNAs-Unnamed_543
Caption: **Data S7**  List of predicted targets of differentially regulated miRNAs using miRecords and Targetscan software. (XLSX)  Click here for additional data file
Genes (5): CNOT6, DLGAP2, LNX2, TRIM3, WDFY3

Column: pone.0079886.s007.xlsx-Upregulated_miRNAs-Unnamed_544
Caption: **Data S7**  List of predicted targets of differentially regulated miRNAs using miRecords and Targetscan software. (XLSX)  Click here for additional data file
Genes (5): ATL3, ETF1, PBX2, POLR3G, SKI

Column: pone.0079886.s007.xlsx-Upregulated_miRNAs-Unnamed_545
Caption: **Data S7**  List of predicted targets of differentially regulated miRNAs using miRecords and Targetscan software. (XLSX)  Click here for additional data file
Genes (5): DHCR24, JPT1, RABEP1, SRSF2, ZNF217

Column: pone.0079886.s007.xlsx-Upregulated_miRNAs-Unnamed_546
Caption: **Data S7**  List of predicted targets of differentially regulated miRNAs using miRecords and Targetscan software. (XLSX)  Click here for additional data file
Genes (5): FEM1C, GNB5, KDM2A, PHLPP2, RNF6

Column: pone.0079886.s007.xlsx-Upregulated_miRNAs-Unnamed_547
Caption: **Data S7**  List of predicted targets of differentially regulated miRNAs using miRecords and Targetscan software. (XLSX)  Click here for additional data file
Genes (5): ARID4A, HECA, MAPRE3, MTF1, MYT1L

Column: pone.0079886.s007.xlsx-Upregulated_miRNAs-Unnamed_548
Caption: **Data S7**  List of predicted targets of differentially regulated miRNAs using miRecords and Targetscan software. (XLSX)  Click here for additional data file
Genes (5): ARHGAP26, DNAJB9, FMR1, KLHL28, NBL1

Column: pone.0079886.s007.xlsx-Upregulated_miRNAs-Unnamed_549
Caption: **Data S7**  List of predicted targets of differentially regulated miRNAs using miRecords and Targetscan software. (XLSX)  Click here for additional data file
Genes (5): DCAF8, MAP3K11, OSBPL2, USP6, YES1

Column: pone.0079886.s007.xlsx-Upregulated_miRNAs-Unnamed_550
Caption: **Data S7**  List of predicted targets of differentially regulated miRNAs using miRecords and Targetscan software. (XLSX)  Click here for additional data file
Genes (5): CC2D1A, CHAF1A, INIP, MAPK4, ZNF236

Column: pone.0079886.s007.xlsx-Upregulated_miRNAs-Unnamed_551
Caption: **Data S7**  List of predicted targets of differentially regulated miRNAs using miRecords and Targetscan software. (XLSX)  Click here for additional data file
Genes (5): ABCA1, APBA2, TBC1D8B, UBE2J1, ZFYVE9

Column: pone.0079886.s007.xlsx-Upregulated_miRNAs-Unnamed_552
Caption: **Data S7**  List of predicted targets of differentially regulated miRNAs using miRecords and Targetscan software. (XLSX)  Click here for additional data file
Genes (5): FURIN, MAP3K3, NHLH1, PAPPA, ZBTB6

Column: pone.0079886.s007.xlsx-Upregulated_miRNAs-Unnamed_553
Caption: **Data S7**  List of predicted targets of differentially regulated miRNAs using miRecords and Targetscan software. (XLSX)  Click here for additional data file
Genes (5): FASTK, M6PR, P2RX4, TBL1X, TMEM145

Column: pone.0079886.s007.xlsx-Upregulated_miRNAs-Unnamed_554
Caption: **Data S7**  List of predicted targets of differentially regulated miRNAs using miRecords and Targetscan software. (XLSX)  Click here for additional data file
Genes (5): AKAP13, IL17RD, NPLOC4, ST8SIA4, VGLL3

Column: pone.0079886.s007.xlsx-Upregulated_miRNAs-Unnamed_555
Caption: **Data S7**  List of predicted targets of differentially regulated miRNAs using miRecords and Targetscan software. (XLSX)  Click here for additional data file
Genes (5): ARL4A, ATG16L1, ITPRID2, NAGK, NUP50

Column: pone.0079886.s007.xlsx-Upregulated_miRNAs-Unnamed_556
Caption: **Data S7**  List of predicted targets of differentially regulated miRNAs using miRecords and Targetscan software. (XLSX)  Click here for additional data file
Genes (5): CRK, KMT5B, MAGEL2, RUFY2, TOPORS

Column: pone.0079886.s007.xlsx-Upregulated_miRNAs-Unnamed_557
Caption: **Data S7**  List of predicted targets of differentially regulated miRNAs using miRecords and Targetscan software. (XLSX)  Click here for additional data file
Genes (5): BNC2, NPAT, PPARA, RAD23B, STX6

Column: pone.0079886.s007.xlsx-Upregulated_miRNAs-Unnamed_558
Caption: **Data S7**  List of predicted targets of differentially regulated miRNAs using miRecords and Targetscan software. (XLSX)  Click here for additional data file
Genes (5): ATP8A1, FURIN, KLHL28, MECP2, SMAD7

Column: pone.0079886.s007.xlsx-Upregulated_miRNAs-Unnamed_559
Caption: **Data S7**  List of predicted targets of differentially regulated miRNAs using miRecords and Targetscan software. (XLSX)  Click here for additional data file
Genes (5): KIF5A, MAP3K5, MAPK4, NPAT, PHAF1

Column: pone.0079886.s007.xlsx-Upregulated_miRNAs-Unnamed_560
Caption: **Data S7**  List of predicted targets of differentially regulated miRNAs using miRecords and Targetscan software. (XLSX)  Click here for additional data file
Genes (5): CLOCK, MLLT1, PPP2R2A, TBC1D8B, USP3

Column: pone.0079886.s007.xlsx-Upregulated_miRNAs-Unnamed_561
Caption: **Data S7**  List of predicted targets of differentially regulated miRNAs using miRecords and Targetscan software. (XLSX)  Click here for additional data file
Genes (5): BCL2L11, PLAG1, PLS1, TOX3, VPS26A

Column: pone.0079886.s007.xlsx-Upregulated_miRNAs-Unnamed_562
Caption: **Data S7**  List of predicted targets of differentially regulated miRNAs using miRecords and Targetscan software. (XLSX)  Click here for additional data file
Genes (5): ANKFY1, CTDSPL2, DNAJB9, IFIT5, PLEKHM1

Column: pone.0079886.s007.xlsx-Upregulated_miRNAs-Unnamed_563
Caption: **Data S7**  List of predicted targets of differentially regulated miRNAs using miRecords and Targetscan software. (XLSX)  Click here for additional data file
Genes (5): ANKFY1, BAMBI, CTDSPL2, FAM78A, LRIG1

Column: pone.0079886.s007.xlsx-Upregulated_miRNAs-Unnamed_564
Caption: **Data S7**  List of predicted targets of differentially regulated miRNAs using miRecords and Targetscan software. (XLSX)  Click here for additional data file
Genes (5): DNAJC27, IRF1, MAT2B, RASD1, TTBK2

Column: pone.0079886.s007.xlsx-Upregulated_miRNAs-Unnamed_565
Caption: **Data S7**  List of predicted targets of differentially regulated miRNAs using miRecords and Targetscan software. (XLSX)  Click here for additional data file
Genes (5): FAM53C, PAK5, PLAG1, SAR1B, ZDHHC1

Column: pone.0079886.s007.xlsx-Upregulated_miRNAs-Unnamed_566
Caption: **Data S7**  List of predicted targets of differentially regulated miRNAs using miRecords and Targetscan software. (XLSX)  Click here for additional data file
Genes (5): E2F3, HAPSTR1, PAFAH1B2, PPP1R12C, PPP2R2A

Column: pone.0079886.s007.xlsx-Upregulated_miRNAs-Unnamed_567
Caption: **Data S7**  List of predicted targets of differentially regulated miRNAs using miRecords and Targetscan software. (XLSX)  Click here for additional data file
Genes (5): CRK, FJX1, JPT1, PTGFRN, TLCD3A

Column: pone.0079886.s007.xlsx-Upregulated_miRNAs-Unnamed_568
Caption: **Data S7**  List of predicted targets of differentially regulated miRNAs using miRecords and Targetscan software. (XLSX)  Click here for additional data file
Genes (5): GNB5, OCRL, PLCG1, RAB30, SOBP

Column: pone.0079886.s007.xlsx-Downregulated_miRNAs-Unnamed_3
Caption: **Data S7**  List of predicted targets of differentially regulated miRNAs using miRecords and Targetscan software. (XLSX)  Click here for additional data file
Genes (36): ARL8B, ASAP1, ATG2B, BCL9L, CALN1, CAMTA1, CD164, CELF2, CFL2, CNTNAP1, CRY2, DSCAM, EFNB2, EIF4A2, EIF4G1, ELAVL2, EPC2, FOXJ3, PEX12, PTPN9, RCE1, RGMA, SEMA4G, SHISA5, SKIDA1, SLC32A1, SLC38A2, TARDBP, TENT5C, TMEM47, TWIST1, WSCD1, XPO7, YY1, ZNF608, ZNF644

Column: pone.0079886.s007.xlsx-Downregulated_miRNAs-Unnamed_4
Caption: **Data S7**  List of predicted targets of differentially regulated miRNAs using miRecords and Targetscan software. (XLSX)  Click here for additional data file
Genes (36): ACAN, ACTR1A, AGO1, ATG9B, BACH2, BAZ2B, BMAL1, CAMTA1, CERS5, CREBZF, CRK, CUL5, DDX3X, EGLN3, ELAVL3, HAPSTR1, HBP1, HOXB8, IL17RB, IQSEC2, LINGO2, LNPK, MAP2K4, MCU, MDGA2, MEX3C, MRPL43, NT5E, PDE7B, PDS5B, RSBN1, SEMA3A, SLC7A5, TMEM245, WAC, ZMIZ1

Column: pone.0079886.s007.xlsx-Downregulated_miRNAs-Unnamed_5
Caption: **Data S7**  List of predicted targets of differentially regulated miRNAs using miRecords and Targetscan software. (XLSX)  Click here for additional data file
Genes (40): AAK1, ABHD2, ABTB3, ANKFY1, ARID2, ATRN, BRINP3, CPEB3, CYCS, DDX3Y, DIPK2A, DNMT3B, DYRK1A, EIF4EBP2, EMSY, FUNDC2, GLCCI1, HACD2, HAPSTR1, IGF2R, IRF2BP1, IRS1, ITCH, JADE3, MAP2K1, MYO5C, PFN2, PLAGL2, RAP1A, RBFOX2, RFK, SCRT1, SNX13, SOX4, STMN4, TARDBP, TNFAIP1, UBE2H, VCPIP1, ZFHX3

Column: pone.0079886.s007.xlsx-Downregulated_miRNAs-Unnamed_6
Caption: **Data S7**  List of predicted targets of differentially regulated miRNAs using miRecords and Targetscan software. (XLSX)  Click here for additional data file
Genes (38): ABTB3, ACAP2, ACVR1, ADRA1B, AGFG1, AGO1, ARID1A, ATP2B2, BICD2, BZW1, CHIC1, DYNLL1, ELAVL2, EPB41L4B, FIGN, FLRT3, GALNT12, IGF1R, KLHL28, MAF, MAN1A1, MARCKS, MOAP1, NEGR1, NEK4, NR2F2, PITX3, PLAGL2, PTEN, RBM5, RGS3, SLC35F6, SORCS1, TMEM260, UGT1A7, ULK1, WDR7, ZNF654

Column: pone.0079886.s007.xlsx-Downregulated_miRNAs-Unnamed_7
Caption: **Data S7**  List of predicted targets of differentially regulated miRNAs using miRecords and Targetscan software. (XLSX)  Click here for additional data file
Genes (37): ACVR1, ANKRD50, ATP2B1, BMPR2, C1QL3, CACNA1A, CALCOCO1, CDK19, CHKB, CREB5, DDX3X, DIPK2B, EIF4E, EPPIN, ERBIN, FANCI, FLRT1, FOXG1, FOXK2, FZD8, HNRNPDL, INSM1, KLF12, NFIB, NTN4, PDZRN3, PHLDA1, PPP1R12A, RCE1, SLC45A3, SRPRA, TCF12, TMEM263, UGT1A3, VSTM2A, WIPF2, YTHDF3

Column: pone.0079886.s007.xlsx-Downregulated_miRNAs-Unnamed_8
Caption: **Data S7**  List of predicted targets of differentially regulated miRNAs using miRecords and Targetscan software. (XLSX)  Click here for additional data file
Genes (35): ADAMTS6, AGBL2, ARF1, ATXN1, BAZ2A, CCDC88A, CDK14, CNN3, DAZL, DBN1, DCP2, DNMT3A, DUSP2, EFNB1, EFNB2, EIF4G3, HAND1, HOXB7, KLHL4, LIN28B, LRRC59, LUC7L3, MB21D2, NEK4, NFAT5, PACSIN1, PAX2, PDS5B, PLAG1, RDX, RELCH, RPS6KB1, SLF2, SYN2, VCPIP1

Column: pone.0079886.s007.xlsx-Downregulated_miRNAs-Unnamed_9
Caption: **Data S7**  List of predicted targets of differentially regulated miRNAs using miRecords and Targetscan software. (XLSX)  Click here for additional data file
Genes (37): AMMECR1L, ANTXR2, BACH2, BORA, CACNA2D2, CFL2, CIT, CLVS2, CRAMP1, CRK, DCBLD2, DHX33, FAM91A1, FANCL, G3BP1, HIPK3, HNRNPA1, HPCAL4, KLF10, KRAS, LUZP1, MGAT4B, MYB, MYC, NEBL, NOTCH2, NR3C2, PLAGL2, PTPRD, PTPRF, PURB, RBMS3, RIC3, SAMD4B, SESN3, STC1, TMEM245

Column: pone.0079886.s007.xlsx-Downregulated_miRNAs-Unnamed_10
Caption: **Data S7**  List of predicted targets of differentially regulated miRNAs using miRecords and Targetscan software. (XLSX)  Click here for additional data file
Genes (34): ADCY1, ARID2, CALN1, CFL2, CHIC1, CREBRF, ELK1, GABRB3, GLYR1, HIF1AN, KBTBD2, KPNA3, LRRC14, MED14, MPL, MYCL, NT5E, PAPOLB, PELI1, PRDM10, RAP2C, RASSF1, RBFOX3, RNF111, RUNX1, SFXN5, SLC22A23, SMC1A, SP4, TEF, TFAP2B, TNIP3, TWIST1, ZDHHC17

Column: pone.0079886.s007.xlsx-Downregulated_miRNAs-Unnamed_11
Caption: **Data S7**  List of predicted targets of differentially regulated miRNAs using miRecords and Targetscan software. (XLSX)  Click here for additional data file
Genes (36): ABCC9, ARHGAP12, ARHGEF12, ARNT, ATRX, BAGE3, CD209, CEP76, CLCF1, CTNND2, CYB561D1, DLGAP2, DSCAM, FAM120C, GALNT1, GOLGA3, ISL1, KLF13, KLF5, MARCKS, MEF2C, MIB1, NUFIP2, PPARA, RAB10, RANBP17, RBFOX1, RIMBP2, RNF11, RPS6KA5, SEMA6A, SMAD4, ST13, STC1, TNRC6B, UBE2R2

Column: pone.0079886.s007.xlsx-Downregulated_miRNAs-Unnamed_12
Caption: **Data S7**  List of predicted targets of differentially regulated miRNAs using miRecords and Targetscan software. (XLSX)  Click here for additional data file
Genes (34): AAK1, ARID2, AXIN1, BAGE4, BCL7A, CFL2, CORO2A, CREBRF, DAG1, DICER1, EDEM1, FOXO4, GDI1, GNPTAB, LMO3, NAA25, NHSL3, NPTN, PAK5, PIANP, PPP6R3, PUM1, RCAN2, RDH10, SLC32A1, SMC1A, SMG7, UBE2K, WNT5B, YTHDF3, ZCCHC2, ZFP91, ZNF654, ZNF831

Column: pone.0079886.s007.xlsx-Downregulated_miRNAs-Unnamed_13
Caption: **Data S7**  List of predicted targets of differentially regulated miRNAs using miRecords and Targetscan software. (XLSX)  Click here for additional data file
Genes (32): ACSL3, AFF4, ATP7A, BACE1, BAGE5, CPD, FOXJ3, GALNT1, GREM2, HNRNPA3, HPCAL4, IRF2BPL, JOSD1, JUN, LCOR, MTMR3, NACC1, OTUB2, PRICKLE1, PTCD2, PTPRO, SHANK3, SNIP1, SPOCK1, STUM, UBE2B, UBR5, USP46, VAMP2, VPS35, VXN, ZDHHC7

Column: pone.0079886.s007.xlsx-Downregulated_miRNAs-Unnamed_14
Caption: **Data S7**  List of predicted targets of differentially regulated miRNAs using miRecords and Targetscan software. (XLSX)  Click here for additional data file
Genes (31): ABCA1, ACTN1, ALG11, ATP8B4, BACH2, BTRC, CELF2, CUL2, CYBRD1, DAAM1, EDEM3, HMX2, IL17RB, KCNH5, KPNA4, MAB21L1, MTMR3, NCK2, NFIB, NOL4L, PAN3, PCDH19, PIANP, PPP1R10, RBFOX2, SBK1, SPCS3, SUZ12, TENT5A, ZFC3H1, ZNF831

Column: pone.0079886.s007.xlsx-Downregulated_miRNAs-Unnamed_15
Caption: **Data S7**  List of predicted targets of differentially regulated miRNAs using miRecords and Targetscan software. (XLSX)  Click here for additional data file
Genes (32): ACTN1, ADAMTS6, AGAP2, AMOT, ANP32E, ARL4C, ATXN1, BCOR, CAMKV, CD164, CDCA7L, DAGLA, FAM117A, FAM219A, FAM53C, FOS, GID4, HOXB5, ILRUN, ITPR1, LIN28A, MARCKS, MBNL1, MS4A7, NRXN1, ORMDL3, PPP4R4, RHOC, RSBN1, SDHAF2, SEC31B, VCAN

Column: pone.0079886.s007.xlsx-Downregulated_miRNAs-Unnamed_16
Caption: **Data S7**  List of predicted targets of differentially regulated miRNAs using miRecords and Targetscan software. (XLSX)  Click here for additional data file
Genes (32): AEBP2, APC, APOBEC4, ARMC5, BAG4, C6orf120, CARD6, DDX3X, DENND4C, DIRAS1, ETNK1, FAR1, GADD45A, LARP1B, LONRF1, LSM12, MBNL2, MDH1, MEAF6, MED13L, ONECUT2, OR7A5, PI4K2A, PPP6R3, RAB22A, SPTSSA, SURF4, TLR7, TVP23B, VDAC2, WDFY3, ZBTB7A

Column: pone.0079886.s007.xlsx-Downregulated_miRNAs-Unnamed_17
Caption: **Data S7**  List of predicted targets of differentially regulated miRNAs using miRecords and Targetscan software. (XLSX)  Click here for additional data file
Genes (32): ACSL1, ARL5A, ASAP1, ATRX, BCL11A, BSDC1, CAMSAP1, CDC42, CEP350, CPSF2, DNMT3A, FURIN, GABRB2, HYCC2, IPO9, MAN2A1, MAPKBP1, MAX, MKNK1, MTURN, NAA30, OGT, OLA1, PFN2, PLP1, RALBP1, RGL1, RSAD1, SDE2, SLC35F1, VLDLR, XAF1

Column: pone.0079886.s007.xlsx-Downregulated_miRNAs-Unnamed_18
Caption: **Data S7**  List of predicted targets of differentially regulated miRNAs using miRecords and Targetscan software. (XLSX)  Click here for additional data file
Genes (31): ADCYAP1, AP2M1, ASH1L, BCL2, BOLA2, CAMTA1, CPEB2, CPEB3, DAZAP2, EFNB1, EIF2AK3, FBXO44, GABARAP, GRM1, IL1A, ISL1, LGR4, MEF2D, MTCH2, NACC1, NFIB, NHS, PPP1R12A, RALGPS2, RGS7BP, SATB2, SOCS4, TMEM33, TMEM62, ZBTB9, ZC3H7A

Column: pone.0079886.s007.xlsx-Downregulated_miRNAs-Unnamed_19
Caption: **Data S7**  List of predicted targets of differentially regulated miRNAs using miRecords and Targetscan software. (XLSX)  Click here for additional data file
Genes (33): ARF5, ATP2B4, BRWD1, BTG1, CABP1, CCND2, CYFIP2, DCUN1D4, DIO2, FAM110B, FAM193A, FNDC3B, GABARAPL1, GABRB3, HLF, INSM1, KCNMA1, KMT2C, MAPK9, MTHFD1L, N4BP2, NAV1, NIPSNAP3B, RANBP10, RYBP, SNURF, TENT5C, TEX30, TRIM36, USP9X, VGLL3, ZBTB38, ZIC3

Column: pone.0079886.s007.xlsx-Downregulated_miRNAs-Unnamed_20
Caption: **Data S7**  List of predicted targets of differentially regulated miRNAs using miRecords and Targetscan software. (XLSX)  Click here for additional data file
Genes (31): ASB6, BPTF, CACNA2D1, CADM4, CCDC171, CD28, CPEB3, CYP26A1, E2F3, EGR2, FNDC3A, HNRNPDL, IRX5, IVNS1ABP, KCNJ12, KCTD5, LRRC59, NDFIP1, NECAB1, NKRF, PDS5A, POU3F1, PPIP5K1, PPP6R3, RAB22A, SPTB, SREK1IP1, SRSF2, TOB2, U2SURP, VGLL4

Column: pone.0079886.s007.xlsx-Downregulated_miRNAs-Unnamed_21
Caption: **Data S7**  List of predicted targets of differentially regulated miRNAs using miRecords and Targetscan software. (XLSX)  Click here for additional data file
Genes (31): ADIPOR1, BSN, CACNA1I, CAMTA1, CCND2, CLDN12, CPEB3, DBR1, DCX, DORIP1, DYNLT5, EPG5, ETV1, FBXW7, HOXB13, ING4, ITGA5, KLF9, MAP4, MIER3, NAV1, NEO1, NSD3, NSMCE4A, ONECUT2, REV3L, SGK2, SLC16A10, SLC16A3, TFAP4, VEZF1

Column: pone.0079886.s007.xlsx-Downregulated_miRNAs-Unnamed_22
Caption: **Data S7**  List of predicted targets of differentially regulated miRNAs using miRecords and Targetscan software. (XLSX)  Click here for additional data file
Genes (32): ABRAXAS2, ANAPC15, ARF1, ARID4A, ASAP1, BCL11B, C9orf78, CAMTA1, CDK5R2, CEP76, CNN1, EPHA7, ETV6, FAM13B, FBXO11, GPR107, IL36G, KDM6B, KIF1B, MITF, NAA35, NR4A3, NTRK2, PCMTD1, PHF2, PI4K2B, PYM1, RNF44, RUNX1T1, TENT4B, U2SURP, ZC3H12B

Column: pone.0079886.s007.xlsx-Downregulated_miRNAs-Unnamed_23
Caption: **Data S7**  List of predicted targets of differentially regulated miRNAs using miRecords and Targetscan software. (XLSX)  Click here for additional data file
Genes (32): AKAP6, ATRN, CAMK2N1, CCAR2, CELSR2, CERS5, CNTN4, EPHA8, FAM219A, FBXO33, FMR1, GNB1, LEPROTL1, LUC7L3, MYBL1, N4BP1, ONECUT2, PAK3, PDE7B, PDP2, PIK3R3, PPP1R2, PSD3, RNF4, RSBN1, SCN3A, SET, SHC3, SINHCAF, TSC22D2, YIPF3, ZBTB47

Column: pone.0079886.s007.xlsx-Downregulated_miRNAs-Unnamed_24
Caption: **Data S7**  List of predicted targets of differentially regulated miRNAs using miRecords and Targetscan software. (XLSX)  Click here for additional data file
Genes (32): ADIPOQ, AP1S2, ARRDC3, AUTS2, CAPZB, CBX4, CHRD, COL11A1, E2F3, FRY, GALNT10, GPM6A, GRIA2, GRID1, KLF13, LHX6, MAP3K10, MRTFA, NHLH1, PAG1, PCDHA1, PHLPP1, PIP5K1B, PTGFRN, SLC4A10, STEAP2, SYT6, THRB, UNC13C, ZFAND5, ZFP36L1, ZNFX1

Column: pone.0079886.s007.xlsx-Downregulated_miRNAs-Unnamed_25
Caption: **Data S7**  List of predicted targets of differentially regulated miRNAs using miRecords and Targetscan software. (XLSX)  Click here for additional data file
Genes (29): ARL6IP6, BCL11A, CBL, CDC42EP3, CPD, CPEB1, DUSP10, EIF1, EPB41L4B, GRIA3, H3-3B, HECA, IKZF2, KRT32, MEAK7, NKAIN2, PARP11, PCDHA10, PLGRKT, PPARGC1A, PPFIA1, RERE, SLC30A6, SRCAP, TBX5, UNC5C, XKR6, XPO1, ZNF148

Column: pone.0079886.s007.xlsx-Downregulated_miRNAs-Unnamed_26
Caption: **Data S7**  List of predicted targets of differentially regulated miRNAs using miRecords and Targetscan software. (XLSX)  Click here for additional data file
Genes (31): AAK1, ABCA3, ACTR10, ADAP1, AFF4, AGAP1, BIRC6, BOLL, C1orf21, CPEB4, CREBZF, ETV1, FAM53C, FLNC, FZD4, HMGN3, HNRNPH2, HOXB2, JADE2, MBNL1, MTCH2, OTUD7B, PCDHA12, PDE11A, PPP3CB, SCP2, SLC4A1AP, SNN, TMEM47, ZNF384, ZNF385A

Column: pone.0079886.s007.xlsx-Downregulated_miRNAs-Unnamed_27
Caption: **Data S7**  List of predicted targets of differentially regulated miRNAs using miRecords and Targetscan software. (XLSX)  Click here for additional data file
Genes (32): ABI3BP, ACVRL1, AGRN, BMP2, CNOT6, CREBZF, DAZ1, FAM131B, GDI1, HOXC4, IGF2BP2, JADE1, LDLRAD3, LPP, LSMEM2, MAB21L1, MYO1B, N4BP3, PCDHA13, PDS5B, PMEPA1, PTPRR, RBM4, SEC14L2, SH3TC2, SYT16, TBC1D13, TNRC6B, TRAF5, TWSG1, UBAP1, ZBTB18

Column: pone.0079886.s007.xlsx-Downregulated_miRNAs-Unnamed_28
Caption: **Data S7**  List of predicted targets of differentially regulated miRNAs using miRecords and Targetscan software. (XLSX)  Click here for additional data file
Genes (33): ACVR1B, ADCYAP1, AFF2, AGK, AGPAT4, ANP32B, ARHGAP5, ATXN1, ATXN7L1, BDP1, C2orf42, CHFR, CTNS, DAZ2, FAXC, GNB2, IARS1, JOSD1, LEMD3, LRRC3B, MACIR, MAGI2, MED26, NEK4, PCDHA2, PLEKHH3, RAB22A, SCD, SERTAD2, SH3TC2, TACSTD2, TNKS2, YTHDF3

Column: pone.0079886.s007.xlsx-Downregulated_miRNAs-Unnamed_29
Caption: **Data S7**  List of predicted targets of differentially regulated miRNAs using miRecords and Targetscan software. (XLSX)  Click here for additional data file
Genes (33): ADIPOR2, ANK2, ARIH2, B3GAT1, BLCAP, CALM2, CD164, COL24A1, CTDSPL2, DAZ3, DDX17, FSTL5, HSD17B8, ICE2, INPP5A, KCNH8, KHDRBS2, MBOAT1, MLLT3, NTN4, OSTF1, PCDH11Y, PCDHA3, PCGF2, POMT2, PPP4R3A, PRPF38B, SEPHS1, SH3GLB1, SLC20A1, UBE2W, WDR41, YTHDF3

Column: pone.0079886.s007.xlsx-Downregulated_miRNAs-Unnamed_30
Caption: **Data S7**  List of predicted targets of differentially regulated miRNAs using miRecords and Targetscan software. (XLSX)  Click here for additional data file
Genes (31): ADGRB2, AFF2, AGAP4, AGO1, APPBP2, CAMK2G, CDH2, CNOT6, DAZ4, DCAF17, DESI2, DHCR24, DLGAP2, IGF2, KCTD1, KCTD17, KIAA1217, LYPD6, MEF2D, MYLK, PCDHA4, PELI2, PGAP1, PHACTR2, PIGA, POU2F2, SLC30A8, SMIM3, STARD13, YWHAG, ZC3H12B

Column: pone.0079886.s007.xlsx-Downregulated_miRNAs-Unnamed_31
Caption: **Data S7**  List of predicted targets of differentially regulated miRNAs using miRecords and Targetscan software. (XLSX)  Click here for additional data file
Genes (32): AGAP6, ARL5B, BCL2L2, BLCAP, C6orf120, CLIP4, CNOT8, COLEC12, COPS8, CRYBG3, DCUN1D1, DMXL1, EDEM3, ESR1, ESRP2, IBA57, INKA2, KCTD21, KDM6B, NPAS2, PCDHA5, PPP1CB, RBM18, SAMD10, SLC38A4, SLC5A7, SRGAP3, TENT4A, UBE2H, ZFAND6, ZNF148, ZNF57

Column: pone.0079886.s007.xlsx-Downregulated_miRNAs-Unnamed_32
Caption: **Data S7**  List of predicted targets of differentially regulated miRNAs using miRecords and Targetscan software. (XLSX)  Click here for additional data file
Genes (32): ADAT2, ARPP21, ASIC1, BACH2, C11orf58, CPEB1, CPEB2, CSMD3, CX3CR1, CYCS, EFNB1, FANCI, KCND2, KCNJ11, NAA50, PCDH11X, PCDHA6, PFN2, PGBD5, PTDSS2, PTP4A1, RCHY1, RPS6KA3, SEMA4C, SLC38A9, SLC4A10, SMARCD2, SRPRA, STMN4, TSPOAP1, ZHX2, ZSWIM8

Column: pone.0079886.s007.xlsx-Downregulated_miRNAs-Unnamed_33
Caption: **Data S7**  List of predicted targets of differentially regulated miRNAs using miRecords and Targetscan software. (XLSX)  Click here for additional data file
Genes (33): ADGRL2, ADIPOR2, AGAP4, ATP6V1B2, ATXN3, BCL6, CAMK2N2, CGGBP1, CRIM1, CRKL, DAG1, EI24, ESRRG, FAM120A, FOXL2, KPNB1, KSR2, LCOR, LMBR1, MACO1, MAX, NOP16, PCDHA7, PIANP, PLAG1, RPS6KA3, SCN3A, SENP1, SNX24, SREK1IP1, SRPK1, TARDBP, TENT4B

Column: pone.0079886.s007.xlsx-Downregulated_miRNAs-Unnamed_34
Caption: **Data S7**  List of predicted targets of differentially regulated miRNAs using miRecords and Targetscan software. (XLSX)  Click here for additional data file
Genes (32): AKAP11, ARF4, AUTS2, BCLAF1, CBLN2, CELF2, DDX3X, DDX42, EIF2AK3, ERG28, FBXO9, FBXW11, FZD7, LAMC1, MAGI2, MAP2K1, MAX, NR4A3, PCDHA8, PHTF2, PLXNA2, REPS2, RTL6, SCN4B, SDK2, SNAP91, TMEM115, TOP1, TRIM32, UBE2N, XPO4, ZPLD1
